Paper: PMC11320296
Gene lists read by software from the paper's tables and supplementary files (Rummagene). Names were converted to human gene symbols, whatever the organism studied; row order is not kept.

Column: mmc1.pdf-1-SC9
Genes (9): SP1 SP2 SP3 SP4 SP5 SP6 SP7 SP8 SP9
